Source: Rummagene, which extracts columns of genes from supplementary tables. Genes are given as human symbols even where the study used another organism, and not in the table's order.

Genes (5): TP53, GLI3, TP63, SOX18, AHR
Column: srep35188.nxml--Transcription_factor
Caption: analyzed transcription factors in all ENCODE cell lines contains a DNA-binding site overlapping rs7652589 (**Table 4**)  Results of the transcription factor binding site prediction by software FIMOGLI3AHRTP53PO2F1_f1SOX18TP63

Paper: PMC5064403
